Paper: PMC12539125
Gene lists read by software from the paper's tables and supplementary files (Rummagene). Names were converted to human gene symbols, whatever the organism studied; row order is not kept.

Column: 13293_2025_767_MOESM8_ESM.pdf-0-STAT5B
Genes (21): ACOX1 AGT AHR AR CITED2 ELAVL1 IFNG IL10RA IL1B KRAS MAPT NFE2L2 NR3C1 POR PPARA RORA RORC RXRA TGFB1 TNF TREX1
